Paper: PMC12454084
Gene lists read by software from the paper's tables and supplementary files (Rummagene). Names were converted to human gene symbols, whatever the organism studied; row order is not kept.

Column: Table13.xlsx-Additional_file_12-Unnamed_11
Genes (171): ABL2, ADD3, ADPGK, ADPRM, AGPAT3, AKAP8L, ALDOA, APTX, ASCC2, ATG4A, ATP1B3, ATP5MF, ATP5MF-PTCD1, BAIAP2, BCL2L13, BRD8, C19orf25, CAPRIN2, CASP7, CCNB1IP1, CD151, CD9, CDC42SE1, CEP57L1, CHURC1, CLASP1, CLIP1, COMMD2, COPZ1, CUL2, DAP3, DBF4B, DCAF16, DERL2, DLST, DNAJC1, DNHD1, DPH5, DRG1, ECHDC1, EEF1D, EIF3E, EIF3K, ELOC, ENOSF1, ENTR1, EOGT, EPS15L1, FAM204A, FIRRM, FKBPL, FNBP1, FNDC3B, GCSH, GSTCD, HDLBP, HMGN2, HNRNPC, HPS4, ICE2, IFT172, IQCJ-SCHIP1, ITGB3BP, KLHL24, KMT2C, KYAT3, LMO7, LRRC42, LRRFIP2, LRRN2, MACF1, MAGED2, MARK1, MED31, MEF2A, MEMO1, MIX23, MKS1, MPHOSPH9, MRAS, MRE11, MRPS12, MTHFD1L, MTRES1, MYL6B, NAA38, NASP, NCK1, NEDD9, NF2, NME6, NPEPPS, NSMCE2, NUP54, OFD1, OPTN, OSBPL10, OSMR, PFKL, PICK1, PIGL, PIP5K1A, PLD3, POLL, PPA2, PPARA, PPHLN1, PPP4R3A, PRELID1, PRKAR1A, PSME3IP1, R3HDM1, RACGAP1, RACK1, RAP1B, RBFOX2, RBIS, RBM23, REPIN1, REPS1, RFC4, RIC8B, RIMKLB, RNF217, RNPS1, ROMO1, RPL17, RPLP0, RWDD1, SCAF11, SEC31A, SETD5, SFI1, SFT2D2, SLC27A5, SLC3A2, SLC43A3, SMARCA4, SMIM7, SPECC1, SPOP, SPTLC1, SRP72, SSNA1, STAU1, STIL, SUCLG2, TAF1D, TIMM17B, TIPIN, TMCC1, TMEM126B, TMEM141, TNFAIP2, TNS2, TSC2, UBA3, UGP2, USP54, VCF2, VSIG10, WAC, WDR19, WDR44, WNK1, ZC3H11A, ZFAND6, ZMYM1, ZNF45, ZNF81, ZNF891
